Paper: PMC11524344
Source: Rummagene, which extracts columns of genes from supplementary tables. Genes are given as human symbols even where the study used another organism, and not in the table's order.

Column: jr-2023-00042.nxml-Table_1-Gene_symbol
Genes (14): CXCR4 IGFBP3 CHST2 SERF1B UPP1 TBC1D3 CEBPB SPRR2B U2AF1 EIF3C GLUL FUT5 LOC102724594 RPS10-NUDT3
